Paper: PMC11721990
Source: Rummagene, which extracts columns of genes from supplementary tables. Genes are given as human symbols even where the study used another organism, and not in the table's order.

Column: ijms-26-00425.nxml-Table_2-Gene_Symbol
Genes (6): BRCA2, HLA-DRB1, NCF1, PTPN22, C3, CFTR
